Paper: PMC9533230
Gene lists read by software from the paper's tables and supplementary files (Rummagene). Names were converted to human gene symbols, whatever the organism studied; row order is not kept.

Column: NIHMS1810678-supplement-3.xlsx-E_markers-SYMBOL
Caption: in females, was restricted to the female donor’s major clone (Figures S1I and S1J; **Table S2**)
Genes (15): BAP1, GNLY, GPM6A, H4C3, HNRNPH1, HS3ST1, KLRB1, LRRK2, PCSK5, POTEG, PPM1N, SHOX, SLC2A4, SORCS1, SPATA4

Column: NIHMS1810678-supplement-5.xlsx-VD1_TranscriptionFactors-SYMBOL
Caption: Overall, 122 transcription factors were significantly differentially expressed between Vδ1+ Tnaive and Teffector subsets (**Table S4**)
Genes (121): AFF2, AFF3, ARID5B, BACH2, BAZ2B, BCL11B, BHLHE40, BMAL1, CERS6, CREB3L2, CSDE1, CUX1, DEAF1, DNAJC1, ELF1, ELF4, ELK1, GFI1, GMEB2, HIVEP2, HMGB2, HOPX, ID1, ID3, IKZF3, KLF7, LEF1, LITAF, MAF, MEF2A, MEOX1, MLXIP, MYB, MYBL1, MYC, NFATC1, NFATC2, NFIL3, NFIX, NPAS2, PLAG1, PRDM1, RERE, RFX2, RORA, RUNX1, SATB1, SMAD7, SOX4, SPIB, STAT1, STAT4, STAT5A, TBX21, TCF12, TCF7, TCF7L2, TERF1, TFDP2, TOX2, ZBED3, ZBTB2, ZBTB25, ZBTB38, ZBTB44, ZEB1, ZEB2, ZIK1, ZMIZ1, ZNF101, ZNF134, ZNF135, ZNF154, ZNF223, ZNF256, ZNF280D, ZNF287, ZNF329, ZNF347, ZNF391, ZNF415, ZNF417, ZNF418, ZNF425, ZNF433, ZNF439, ZNF492, ZNF497, ZNF516, ZNF543, ZNF547, ZNF549, ZNF550, ZNF551, ZNF563, ZNF577, ZNF586, ZNF606, ZNF607, ZNF629, ZNF662, ZNF667, ZNF677, ZNF683, ZNF69, ZNF709, ZNF711, ZNF717, ZNF721, ZNF773, ZNF776, ZNF778, ZNF785, ZNF786, ZNF813, ZNF814, ZNF84, ZNF844, ZNF92, ZNF93, ZSCAN18

Column: NIHMS1810678-supplement-5.xlsx-CD8_TranscriptionFactors-SYMBOL
Caption: Overall, 122 transcription factors were significantly differentially expressed between Vδ1+ Tnaive and Teffector subsets (**Table S4**)
Genes (415): AFF2, AFF3, AHR, ARHGAP35, ARID5A, ARID5B, ASCL2, ATF2, ATF6, BACH2, BATF, BAZ2B, BCL11B, BHLHE40, BMAL1, BNC2, CDC5L, CEBPA, CERS2, CERS6, CREB3, CREB3L2, CREBL2, CSDE1, CUX1, DEAF1, DNAJC1, DPF2, E2F4, E2F6, EBF1, ELF4, ELK1, ELK3, ELK4, EOMES, ETS2, ETV3, ETV6, FOSL2, FOXD1, FOXD2, FOXJ3, FOXK1, FOXN2, FOXO1, FOXP1, FOXP4, GATA3, GFI1, GLI3, GLIS3, GMEB1, GMEB2, GSC, GTF2I, GTF2IRD2, GTF2IRD2B, GTF3A, HES6, HEY2, HHEX, HIC1, HIC2, HIF1A, HIVEP1, HIVEP2, HIVEP3, HMGA1, HMGB2, HMGXB3, HOMEZ, HOPX, HOXC4, HSF5, ID2, ID3, IKZF2, IKZF3, IRF4, IRF5, KDM5A, KLF10, KLF11, KLF5, KLF6, KLF7, KLF9, LCORL, LEF1, LITAF, MAF, MAX, MBD2, MBTPS2, MECP2, MEF2A, MEF2D, MEOX1, MLXIP, MSC, MTA2, MTA3, MTF1, MXD1, MXD4, MYB, MYBL1, MYC, MZF1, NFAT5, NFATC1, NFATC2, NFATC3, NFIC, NFIL3, NFIX, NFKB1, NKX3-1, NPAS2, NPAT, NR1D1, NR2C2, NR3C2, PATZ1, PAX6, PIAS3, PIAS4, PLAG1, POU2F2, PPARA, PPARD, PRDM1, PRDM4, PRDM5, PROX2, RARG, REL, RELA, RERE, RFX2, RFX3, RNF138, RORA, RUNX1, RUNX2, RUNX3, SALL2, SATB1, SATB2, SMAD2, SMAD3, SMAD4, SMAD5, SMAD7, SOX12, SOX13, SOX4, SOX8, SP100, SP110, SP140, SP140L, SREBF1, SREBF2, SRF, STAT1, STAT4, TBX21, TCF3, TCF7, TCF7L2, TERF1, TFCP2L1, TFDP2, TFEB, TGIF2, THAP2, THAP5, TOX, TSC22D1, TSC22D2, TSC22D4, TSHZ1, TSHZ2, TSHZ3, UBTF, XBP1, YBX3, YY1, ZBED2, ZBED3, ZBTB1, ZBTB10, ZBTB2, ZBTB20, ZBTB24, ZBTB25, ZBTB38, ZBTB4, ZBTB43, ZBTB44, ZBTB49, ZBTB7A, ZBTB7B, ZEB1, ZEB2, ZFHX3, ZFP14, ZFP30, ZFP41, ZFP62, ZFP69B, ZHX1, ZHX3, ZIK1, ZKSCAN1, ZKSCAN2, ZNF101, ZNF107, ZNF12, ZNF121, ZNF132, ZNF134, ZNF135, ZNF136, ZNF138, ZNF14, ZNF140, ZNF141, ZNF142, ZNF146, ZNF148, ZNF154, ZNF157, ZNF160, ZNF165, ZNF174, ZNF189, ZNF19, ZNF197, ZNF200, ZNF202, ZNF230, ZNF232, ZNF234, ZNF253, ZNF254, ZNF256, ZNF26, ZNF260, ZNF263, ZNF268, ZNF273, ZNF274, ZNF275, ZNF276, ZNF28, ZNF282, ZNF283, ZNF287, ZNF300, ZNF302, ZNF304, ZNF32, ZNF329, ZNF335, ZNF33A, ZNF33B, ZNF34, ZNF345, ZNF347, ZNF35, ZNF354C, ZNF37A, ZNF382, ZNF383, ZNF391, ZNF397, ZNF408, ZNF41, ZNF414, ZNF415, ZNF416, ZNF417, ZNF418, ZNF426, ZNF429, ZNF43, ZNF430, ZNF431, ZNF433, ZNF439, ZNF44, ZNF441, ZNF442, ZNF444, ZNF445, ZNF460, ZNF461, ZNF468, ZNF470, ZNF471, ZNF480, ZNF483, ZNF485, ZNF492, ZNF493, ZNF496, ZNF497, ZNF502, ZNF506, ZNF510, ZNF512, ZNF512B, ZNF516, ZNF519, ZNF525, ZNF529, ZNF532, ZNF540, ZNF543, ZNF544, ZNF546, ZNF547, ZNF549, ZNF550, ZNF551, ZNF552, ZNF554, ZNF557, ZNF559, ZNF561, ZNF563, ZNF566, ZNF569, ZNF572, ZNF573, ZNF576, ZNF577, ZNF582, ZNF583, ZNF585B, ZNF586, ZNF587, ZNF594, ZNF599, ZNF600, ZNF606, ZNF607, ZNF614, ZNF623, ZNF629, ZNF639, ZNF646, ZNF649, ZNF658, ZNF662, ZNF664, ZNF667, ZNF668, ZNF670, ZNF671, ZNF674, ZNF675, ZNF677, ZNF680, ZNF681, ZNF682, ZNF683, ZNF684, ZNF69, ZNF7, ZNF708, ZNF710, ZNF717, ZNF721, ZNF726, ZNF736, ZNF737, ZNF746, ZNF749, ZNF75A, ZNF763, ZNF766, ZNF770, ZNF772, ZNF773, ZNF776, ZNF778, ZNF780B, ZNF784, ZNF789, ZNF79, ZNF792, ZNF793, ZNF808, ZNF813, ZNF814, ZNF821, ZNF837, ZNF84, ZNF841, ZNF844, ZNF846, ZNF879, ZNF880, ZNF90, ZNF93, ZSCAN18, ZSCAN25, ZSCAN30, ZSCAN32, ZXDA, ZXDB

Column: NIHMS1810678-supplement-2.xlsx-SC_Cluster_1_vs_Cluster_2-SYMBOL
Caption: between cluster 1 and cluster 2 Vδ1+ T cells revealed 368 differentially expressed genes (**Table S1**)
Genes (328): A1BG, AARS2, ABTB3, ACTN1, ACVR2A, ACVR2B, ADAM19, ADAMTS4, ADCY1, ADGRG1, AGMAT, AHDC1, AMD1, ANXA1, ANXA2, ANXA3, ANXA4, AP5B1, APMAP, APOBEC3C, APOBEC3G, ARHGEF26, ARHGEF9, ASAP1, ATP6V0A2, B2M, B3GALT5, B4GALT1, BACH2, BPNT1, C1orf162, C2CD2, CACNB4, CADM1, CALM1, CAMK4, CAPZA1, CARMIL1, CASP1, CCL3, CCL4, CCL4L2, CCL5, CCNI2, CCR7, CD28, CD34, CD40, CD52, CDCP1, CDH23, CEP78, CKAP4, CMC1, COL5A2, CR1, CRB1, CST7, CTSW, CTTN, CX3CR1, CXADR, CXCR3, CYB561A3, DAPP1, DCAF10, DEGS2, DHODH, DIXDC1, DNMT3A, DSC2, DSEL, DVL3, EEF1A1, EEF1G, EEIG1, EFHD2, EML5, EPN1, FAM117B, FAM131A, FBXO22, FCGR3A, FCGR3B, FCRL6, FGF12, FGFBP2, FGR, FKBP1C, FLRT2, FOSL2, FRY, FST, FUT9, GABRA2, GARNL3, GCDH, GCNT4, GFOD1, GNG7, GNLY, GPATCH2, GSTZ1, GYPC, GZMA, GZMB, GZMH, GZMM, HELB, HLA-B, HLA-DPA1, HLA-DRB1, HOXA5, HPCAL1, IL32, IL6R, IL7R, IMPACT, INHBA, IPO9, ITGA6, ITGAX, JHY, JUNB, KCNJ2, KCNMB4, KIR3DS1, KLF6, KLRB1, KLRD1, KLRF1, KLRG1, KSR2, LANCL3, LDHB, LEF1, LGALS1, LILRB1, LRRC28, LRRC75A, LTB, MAP3K1, MED19, MED22, MIEF1, MLF1, MME, MOSPD2, MRPL11, MSI1, MXRA7, MYB, MYO1G, MYO5C, MYOM3, NCAM1, NHSL1, NKG7, NOG, NOSIP, NPTXR, NR6A1, NT5E, OPHN1, PABPC1, PACS2, PAX5, PCDHA9, PDE7B, PEX13, PFN1, PHACTR1, PHTF2, PIGP, PIGQ, PIM2, PLD1, PLEK, PLEKHG3, POC1B-GALNT4, POLA2, POLR2J2, PRDM1, PRF1, PRODH, PRRT2, PRSS23, PTMA, PYHIN1, RAP2A, RCAN3, RGS3, RHOBTB3, RIC8B, RNF157, RPL10, RPL10A, RPL13, RPL13A, RPL15, RPL17, RPL18, RPL18A, RPL19, RPL21, RPL23, RPL23A, RPL27A, RPL29, RPL30, RPL31, RPL32, RPL34, RPL36, RPL37, RPL37A, RPL39, RPL4, RPL41, RPL6, RPL8, RPL9, RPLP0, RPLP1, RPS11, RPS13, RPS14, RPS15, RPS16, RPS17, RPS18, RPS19, RPS2, RPS20, RPS21, RPS23, RPS24, RPS26, RPS27, RPS28, RPS29, RPS3A, RPS4X, RPS5, RPS6, RPS6KA5, RPS8, RPS9, RPSA, S100A4, S1PR5, SAMD12, SCN2B, SDCCAG8, SELL, SERINC5, SGTB, SH2D2A, SH3BGRL3, SH3D19, SHISA2, SIN3A, SIRPG, SLC24A2, SLC25A4, SLC2A14, SLC35F6, SLC4A1, SLC6A14, SLC7A11, SLC8A1, SLC9A4, SNN, SNRNP48, SOCS2, SORCS1, SOX4, SPINT2, SPRING1, SPTLC2, SUN3, SUSD3, SYNE1, SYT11, TAT, TATDN1, TBX21, TCF7, TECPR2, TEP1, TFAP2C, TGFBR3, TIAM1, TIGIT, TMEM14C, TMSB10, TNFRSF10A, TNFRSF1B, TNFRSF25, TOGARAM2, TPT1, TRABD2A, TRAF3IP2, TRIM13, TRIM66, TSPAN5, TYROBP, UBXN11, UGT1A7, USP28, USP49, VCAN, VMAC, VSIG1, WIPF2, XCL2, ZBTB16, ZC3H10, ZEB2, ZFYVE26, ZNF285, ZNF346, ZNF462, ZNF563, ZNF584, ZNF660, ZNF662, ZNF683
